Paper: PMC12448624
Source: Rummagene, which extracts columns of genes from supplementary tables. Genes are given as human symbols even where the study used another organism, and not in the table's order.

Column: ioaf160.nxml-Table_1-Gene_symbol
Genes (20): TUBB2B ACTG1 TPI1 GAPDHS SLC25A31 GAPDH CS ACTG2 TUBB6 TUBA3D TUBB4B ATP5F1B GATD3 GSTM3 ALB ATP5F1A AKAP4 YWHAE ACTBL2 TUBB
